Gene lists read by software from the paper's tables and supplementary files (Rummagene). Names were converted to human gene symbols, whatever the organism studied; row order is not kept.

Genes (6): EPSTI1 CNN3 SORBS1 SYTL5 BST2 KLHL5
Column: main.nxml--Symbol
Caption: were five upregulated and two downregulated genes in all three peritoneal metastasis cell lines (**Table 2**)  Genes Selected from Microarray Data AnalysisSNU-2404BCNN3SORBS1EPSTI1BST2KLHL5SymbolTRY6SYTL5

Genes (6): ATG16L1 FTCD CRLF1 CYP2A7 GCAT HLA-DQA1
Column: mmc1.docx-5-Gene
Caption: Supplementary Table 1. Abnormalities of APC and TP53. The c.215C>G/p.Pro72Arg Transversion Mutation Was Previously Reported in the p53 Mutation Database (http://www-p53.iarc.fr) and Catalogue of Somatic Mutations in Cancer (http://cancer.sanger.ac.uk/cosmic) To Be Found in Five Cell Lines (SNU-2335A, SNU-2335D, SNU-2335E, SNU-2414A, and SNU-2414B).Supplementary Table 2. Abnormalities of MSH3 and MSH6Supplementary Table 3. Abnormalities of CASP8 and GPC6Supplementary Table 4. Abnormalities of KRAS and NRAS (W, Wild Type)Supplementary Table 5. Abnormalities of SMAD4 and β-Catenin (CTNNB1) (W, Wild Type)Supplementary Table 6. Common Mutations in SNU-2335D and SNU-2404BSupplementary Table 7. Common Mutations in SNU-2335D and SNU-2414BSupplementary Table 8. Common Mutations in SNU-2404B and SNU-2414BSupplementary Table 9. The Proposed Functions of Mutations That Are Previously Reported to Increase CRC Risk and Mediate MetastasisSupplementary Table 10. WES Result of SNU-2335A Was Analyzed in Reference to the Genes That Had Missense Mutations Specifically in Primary CRCSupplementary Table 11. WES Result of SNU-2335D Was Analyzed in Reference to the Genes That Had Missense Mutations Specifically in Metastatic CancerSupplementary Table 12. WES Result of SNU-2404A Was Analyzed in Reference to the Genes That Had Missense Mutations Specifically in Primary CRCSupplementary Table 13. WES Result of SNU-2404B Was Analyzed in Reference to the Genes That Had Missense Mutations Specifically in Metastatic CancerSupplementary Table 14. WES Result of SNU-2414A Was Analyzed in Reference to the Genes That Had Missense Mutations Specifically in Primary CRCSupplementary Table 15. WES Result of SNU-2414B Was Analyzed in Reference to the Genes That Had Missense Mutations Specifically in Metastatic CancerSupplementary Table 16. Variant Allele Frequency of Genes That Potentially Mediate Clonal Evolution in Metastasis Site in SNU-2335 SetSupplementary Table 17. Variant Allele Frequency of Genes That Potentially Mediate Clonal Evolution in Metastasis Site in SNU-2404 SetSupplementary Table 18. Variant Allele Frequency of Genes That Potentially Mediate Clonal Evolution in Metastasis Site in SNU-2414 SetSupplementary Table 19. Upregulated Genes in More Than Two Sets of Cell LinesSupplementary Table 20. Downregulated Genes in More Than Two Sets of Cell LinesSupplementary Table 21. Primer Sequences That Were Used for RT-PCRSupplementary Table 22. Genes That Were Used for Mutation AnalysisSupplementary Table 23. STR Profile of Peritoneal Omental Seeding Cancer Cell LineSupplementary Table 24. Aberrated Signaling Pathways in SNU-2335 SetSupplementary Table 25. Aberrated Signaling Pathways in SNU-2404 Set.Supplementary Table 26. Aberrated Signaling Pathways in SNU-2414 Set

Genes (7): CFAP65 NCOA4 GRIN3B CYP2A7 PLIN5 PI4K2B CHIT1
Column: mmc1.docx-6-Gene

Genes (9): MROH2A PTPRT NUGGC MUC6 EPS8L2 PABPC1 CYP2A7 GBP4 MUC16
Column: mmc1.docx-7-Gene

Genes (6): CHIT1 NRAS CTNNB1 ATG16L1 KRAS NCOA4
Column: mmc1.docx-8-Gene

Genes (5): ANGPTL5 NEDD4 NOTCH3 DMD MDN1
Column: mmc1.docx-9-Gene

Genes (12): CELSR1 IRAG2 DAPK1 FANCM RP1 FBN2 SNX19 PCDHB10 CFAP47 DNAH14 GREB1 APOB
Column: mmc1.docx-10-Gene

Genes (7): ANGPTL5 AHNAK NOTCH3 MDN1 NEDD4 FLG DMD
Column: mmc1.docx-11-Gene; mmc1.docx-13-Gene

Genes (11): HMCN1 CYFIP1 FBN2 RICTOR SNX19 DAPK1 DNAH14 GREB1 RP1 APOB CELSR1
Column: mmc1.docx-12-Gene

Genes (12): DNAH14 APOB SPEN HMCN1 CELSR1 DAPK1 IRAG2 RP1 SNX19 RICTOR FBN2 GREB1
Column: mmc1.docx-14-Gene

Genes (8): EYS NR4A3 IL7R PTPRD PIK3CG HELZ SPEN LINGO2
Column: mmc1.docx-17-Gene

Genes (28): EDNRB TCERG1 AMER1 SMAD2 APC TP53 CDC27 TGFBR2 TTN TCF7L2 FBXW7 NRAS BRAF PIK3CA MAP7 CASP8 MYO1B PTPN12 GPC6 SMAD4 FZD3 SOX9 CTNNB1 ACVR1B KRAS MSH6 MIER3 MSH3
Column: mmc1.docx-21-ACVR2A

Paper: PMC6097464
